Paper: PMC4664757 (part 13 of 13)
Source: Rummagene, which extracts columns of genes from supplementary tables. Genes are given as human symbols even where the study used another organism, and not in the table's order.

Column: mmc3.xlsx-R12-Indian_Gene
Genes (117): ACKR3, ACVR1, ACVR1C, AGAP1, AOX1, ARHGAP15, ARL6IP6, ARPC2, ASB1, ATG16L1, ATG9A, BBS5, BCS1L, BMPR2, BOLL, CAB39, CACNB4, CAVIN2, CD28, CERS6, CMKLR2, CNPPD1, COL3A1, COPS7B, CREB1, CRYGA, CRYGC, CSRNP3, CTLA4, CUL3, CYBRD1, CYP27A1, DNAJB2, DNAJC10, DPP4, DYNC1I2, EIF4E2, EPHA4, GMPPA, GORASP2, GPC1, GPD2, GTF3C3, HSPD1, HYCC2, ICOS, IDH1, IFIH1, IKZF2, ING5, ITGA6, ITGAV, KCNJ3, KLHL23, LANCL1, LYPD6, MBD5, METTL21A, MFSD6, MMADHC, MOB4, MREG, MSTN, MTX2, MYO1B, NAB1, NCKAP1, NFE2L2, NHEJ1, NIF3L1, NMI, NOP58, NUP35, NYAP2, OLA1, ORMDL1, PDE1A, PDE6D, PHOSPHO2, PID1, PKP4, PLCL1, PPIG, PRKRA, PSMD1, PSMD14, QTMAN, RETREG2, RFTN2, RND3, SCG2, SESTD1, SF3B1, SH3BP4, SLC19A3, SLC25A12, SLC39A10, SLC4A10, SPATS2L, SPOPL, STAT1, STK16, STRADB, SUMO1, TANK, TFPI, TM4SF20, TMBIM1, TNFAIP6, TRAK2, TYW5, UBE2E3, UBE2F, UGT1A1, WDSUB1, XRCC5, ZC3H15

Column: mmc3.xlsx-R12-Chinese_Gene
Genes (118): ACKR3, ACVR1, ACVR1C, AGAP1, AOX1, ARHGAP15, ARL6IP6, ARPC2, ASB1, ATG16L1, ATG9A, BBS5, BCS1L, BMPR2, BOLL, CAB39, CACNB4, CAVIN2, CD28, CERS6, CMKLR2, CNPPD1, COL3A1, COPS7B, CREB1, CRYGA, CRYGC, CSRNP3, CTLA4, CUL3, CYBRD1, CYP27A1, DNAJB2, DNAJC10, DPP4, DYNC1I2, EIF4E2, EPHA4, GLYAT, GMPPA, GORASP2, GPD2, GTF3C3, HSPD1, HYCC2, ICOS, IDH1, IFIH1, IKZF2, ING5, ITGA6, ITGAV, KCNJ3, KLHL23, LANCL1, LYPD6, MBD5, METTL21A, MFSD6, MMADHC, MOB4, MREG, MSTN, MTX2, MYO1B, NAB1, NCKAP1, NFE2L2, NHEJ1, NIF3L1, NMI, NOP58, NUP35, NYAP2, OLA1, OR51A4, OR51G2, ORMDL1, PDE1A, PDE6D, PHOSPHO2, PID1, PKP4, PLCL1, PPIG, PRKRA, PSMD1, PSMD14, QTMAN, RETREG2, RFTN2, RND3, SCG2, SESTD1, SF3B1, SH3BP4, SLC19A3, SLC25A12, SLC39A10, SLC4A10, SPATS2L, SPOPL, STAT1, STK16, STRADB, SUMO1, TANK, TFPI, TM4SF20, TNFAIP6, TRAK2, TYW5, UBE2E3, UBE2F, UGT1A1, WDSUB1, XRCC5, ZC3H15

Column: mmc3.xlsx-R12-Indian; mmc3.xlsx-R12-Chinese
Genes (115): ACKR3, ACVR1, ACVR1C, AGAP1, AOX1, ARHGAP15, ARL6IP6, ARPC2, ASB1, ATG16L1, ATG9A, BBS5, BCS1L, BMPR2, BOLL, CAB39, CACNB4, CAVIN2, CD28, CERS6, CMKLR2, CNPPD1, COL3A1, COPS7B, CREB1, CRYGA, CRYGC, CSRNP3, CTLA4, CUL3, CYBRD1, CYP27A1, DNAJB2, DNAJC10, DPP4, DYNC1I2, EIF4E2, EPHA4, GMPPA, GORASP2, GPD2, GTF3C3, HSPD1, HYCC2, ICOS, IDH1, IFIH1, IKZF2, ING5, ITGA6, ITGAV, KCNJ3, KLHL23, LANCL1, LYPD6, MBD5, METTL21A, MFSD6, MMADHC, MOB4, MREG, MSTN, MTX2, MYO1B, NAB1, NCKAP1, NFE2L2, NHEJ1, NIF3L1, NMI, NOP58, NUP35, NYAP2, OLA1, ORMDL1, PDE1A, PDE6D, PHOSPHO2, PID1, PKP4, PLCL1, PPIG, PRKRA, PSMD1, PSMD14, QTMAN, RETREG2, RFTN2, RND3, SCG2, SESTD1, SF3B1, SH3BP4, SLC19A3, SLC25A12, SLC39A10, SLC4A10, SPATS2L, SPOPL, STAT1, STK16, STRADB, SUMO1, TANK, TFPI, TM4SF20, TNFAIP6, TRAK2, TYW5, UBE2E3, UBE2F, UGT1A1, WDSUB1, XRCC5, ZC3H15

Column: mmc3.xlsx-R13-Indian_Gene
Genes (130): ACTR2, ADCY3, ADD2, AFTPH, ANXA4, ARHGAP25, ASB3, ATP6V1E2, ATRAID, BOLA3, C1D, C1QL2, CAPG, CCT7, CDC42EP3, CFAP36, CHAC2, CHST10, CNRIP1, CREG2, CTNNA2, CYP1B1, CYRIA, DDX1, DNAAF10, DNAJC27, DPP10, EHBP1, EHD3, EIF2AK2, EIF5B, EMILIN1, EMX1, EPCAM, ERCC3, ERLEC1, EVA1A, FAM161A, FAM168B, FBXO11, FOSL2, FOXN2, GCFC2, GFPT1, GGCX, HADHA, HPCAL1, HTRA2, IAH1, IFT172, IL1A, IL1R2, IMPACT, INPP4A, INSIG2, KANSL3, KCNG3, KCNIP3, KIF3C, LBH, MAT2A, MCM6, MGAT4A, MPHOSPH10, MRPS9, MSH6, MTA3, MXD1, MYT1L, MZT2B, ODC1, PAIP2B, PDIA6, PELI1, PEX13, PNO1, POLE4, POLR1B, POLR2D, PPM1B, PPM1G, PPP1CB, PREPL, PRKCE, PRKD3, PTPN4, PTRHD1, RAB1A, RALB, RASGRP3, RNF103, ROCK2, RPIA, RSAD2, RTKN, RTN4, SELENOI, SEMA4C, SERTAD2, SLC20A1, SLC5A6, SLC8A1, SNRNP27, SNRPG, SOCS5, SPRED2, SPTBN1, SRSF7, ST3GAL5, STAMBP, STARD7, TACR1, TEX261, TIA1, TMEM182, TP53I3, TRIM54, TSLIG3A, TTC32, TTL, TXNDC9, UGP2, UNC50, USP39, VAMP5, VAMP8, VPS54, XPO1, YIPF4, YPEL5

Column: mmc3.xlsx-R13-Chinese_Gene
Genes (134): ACTR2, ADCY3, ADD2, AFTPH, ANXA4, ARHGAP25, ASB3, ATP6V1E2, ATRAID, BOLA3, C1D, C1QL2, CAMSAP2, CAPG, CCT7, CDC42EP3, CDH7, CFAP36, CHAC2, CHST10, CNRIP1, CREG2, CSRP1, CTNNA2, CYP1B1, CYRIA, DDX1, DNAAF10, DNAJC27, DPP10, EHBP1, EHD3, EIF2AK2, EIF5B, EMILIN1, EMX1, EPCAM, ERCC3, ERLEC1, EVA1A, FAM161A, FAM168B, FBXO11, FOSL2, FOXN2, GCFC2, GFPT1, GGCX, HADHA, HNMT, HPCAL1, HTRA2, IAH1, IFT172, IL1A, IL1R2, INPP4A, INSIG2, KANSL3, KCNG3, KCNIP3, KIF3C, LBH, MAT2A, MCM6, MGAT4A, MMP20, MPHOSPH10, MRPS9, MSH6, MTA3, MXD1, MYT1L, MZT2B, ODC1, PAIP2B, PDIA6, PELI1, PEX13, PNO1, POLE4, POLR1B, POLR2D, PPM1B, PPM1G, PPP1CB, PREPL, PRKCE, PRKD3, PTPN4, PTRHD1, RAB1A, RALB, RASGRP3, RNF103, ROCK2, RPIA, RSAD2, RTKN, RTN4, SELENOI, SEMA4C, SLC20A1, SLC5A6, SLC8A1, SNRNP27, SNRPG, SOCS5, SPRED2, SPTBN1, SRSF7, ST3GAL5, STAMBP, STARD7, SUMO3, TACR1, TEX261, TIA1, TMEM182, TNNT2, TP53I3, TRIM54, TSLIG3A, TTC32, TTL, TXNDC9, UGP2, UNC50, USP39, VAMP8, VPS54, XPO1, YIPF4, YPEL5

Column: mmc3.xlsx-R13-Indian; mmc3.xlsx-R13-Chinese
Genes (127): ACTR2, ADCY3, ADD2, AFTPH, ANXA4, ARHGAP25, ASB3, ATP6V1E2, ATRAID, BOLA3, C1D, C1QL2, CAPG, CCT7, CDC42EP3, CFAP36, CHAC2, CHST10, CNRIP1, CREG2, CTNNA2, CYP1B1, CYRIA, DDX1, DNAAF10, DNAJC27, DPP10, EHBP1, EHD3, EIF2AK2, EIF5B, EMILIN1, EMX1, EPCAM, ERCC3, ERLEC1, EVA1A, FAM161A, FAM168B, FBXO11, FOSL2, FOXN2, GCFC2, GFPT1, GGCX, HADHA, HPCAL1, HTRA2, IAH1, IFT172, IL1A, IL1R2, INPP4A, INSIG2, KANSL3, KCNG3, KCNIP3, KIF3C, LBH, MAT2A, MCM6, MGAT4A, MPHOSPH10, MRPS9, MSH6, MTA3, MXD1, MYT1L, MZT2B, ODC1, PAIP2B, PDIA6, PELI1, PEX13, PNO1, POLE4, POLR1B, POLR2D, PPM1B, PPM1G, PPP1CB, PREPL, PRKCE, PRKD3, PTPN4, PTRHD1, RAB1A, RALB, RASGRP3, RNF103, ROCK2, RPIA, RSAD2, RTKN, RTN4, SELENOI, SEMA4C, SLC20A1, SLC5A6, SLC8A1, SNRNP27, SNRPG, SOCS5, SPRED2, SPTBN1, SRSF7, ST3GAL5, STAMBP, STARD7, TACR1, TEX261, TIA1, TMEM182, TP53I3, TRIM54, TSLIG3A, TTC32, TTL, TXNDC9, UGP2, UNC50, USP39, VAMP8, VPS54, XPO1, YIPF4, YPEL5

Column: mmc3.xlsx-R14-Indian_Gene
Genes (204): AAMDC, AASDHPPT, ACAT1, ACCS, ACER3, AKIP1, ALKBH3, ANKRD49, ANO3, AQP11, ARCN1, ART5, ASRGL1, ATP5MG, BACE1, BARX2, BMAL1, BSCL2, BTBD10, C2CD2L, CAPN1, CARS1, CASP12, CASP4, CBL, CCDC86, CCDC90B, CCND1, CD59, CDC42EP2, CFL1, CHID1, CHORDC1, CHRM1, CHRM4, CLP1, CLPB, CREBZF, CSTF3, CTNND1, CTSC, CTTN, CWC15, DCUN1D5, DDI1, DKK3, DLAT, DNAJC24, EED, EHD1, EI24, EIF1AD, ELF5, ELMOD1, F2, FADS2, FAM168A, FAM76B, FAU, FBXO3, FCHSD2, FEN1, FEZ1, FRMD8, FTH1, FZD4, GANAB, GAS2, GLYAT, GPR83, HARBI1, HINFP, HMBS, IL18, ILK, INPPL1, JAML, KBTBD4, KCNC1, KCNJ11, KDM2A, KMT5B, LAMTOR1, LGR4, LIN7C, LMO2, LRTOMT, LTO1, MACROD1, MAP3K11, MED17, METTL15, MMP20, MPPED2, MRGPRX3, MRPL16, MRPL23, MRPL49, MS4A7, MTA2, MTMR2, NDUFS3, NDUFS8, OR10A4, OR4D6, OR51A4, OR51E2, OR51G2, OR52M1, OR52W1, OR5A2, OR6M1, OR8K1, OSBP, OVOL1, PAAF1, PAFAH1B2, PATE2, PATE4, PAX6, PC, PDE2A, PELI3, PGAP2, PGM2L1, PGR, PHF21A, PICALM, PIWIL4, PLAAT3, PLAAT5, POLA2, PPME1, PRCP, PRPF19, PRR5L, PRSS23, PSMA1, PTPMT1, PTPN5, PTS, PYGM, QSER1, RAB30, RAB6A, RASGRP2, REXO2, RHOG, RIC3, RNF121, RNF141, RPS13, RRAS2, RRM1, SCN2B, SCN3B, SDHD, SERPINH1, SESN3, SIAE, SIRAL1, SLC1A2, SLC22A6, SLC22A8, SLC25A45, SLC35F2, SLC37A4, SLCO2B1, SPCS2, SPON1, SSRP1, ST3GAL4, STIM1, STT3A, STX5, SWAP70, TAF1D, TBCEL, TCP11L1, THY1, TIMM8B, TMEM123, TMEM126A, TMX2, TOLLIP, TRAF6, TRIM21, TRIM22, TRIM29, TRIM3, TRIM34, TRIM44, TRIM5, TRIM6, TRIM68, TSG101, TSPAN18, TTC9C, UBASH3B, USP2, VPS26B, YIF1A, YPEL4, ZBTB16

Column: mmc3.xlsx-R14-Chinese_Gene
Genes (198): AAMDC, AASDHPPT, ACAT1, ACCS, ACER3, ALKBH3, ANKRD49, ANO3, AQP11, ARCN1, ART5, ASRGL1, ATP5MG, BACE1, BARX2, BMAL1, BSCL2, BTBD10, C2CD2L, CAPN1, CARS1, CASP12, CASP4, CBL, CCDC86, CCDC90B, CCND1, CD59, CDC42EP2, CFL1, CHID1, CHORDC1, CHRM1, CHRM4, CLP1, CLPB, CREBZF, CSTF3, CTNND1, CTSC, CTTN, CWC15, DCUN1D5, DDI1, DKK3, DLAT, DNAJC24, EED, EHD1, EI24, EIF1AD, ELF5, ELMOD1, F2, FADS2, FAM168A, FAM76B, FBXO3, FCHSD2, FEN1, FEZ1, FRMD8, FXYD6, FZD4, GANAB, GAS2, GPR83, HARBI1, HINFP, HMBS, IL18, ILK, INPPL1, JAML, KBTBD4, KCNC1, KCNJ11, KDM2A, KMT5B, LAMTOR1, LGR4, LIN7C, LMO2, LPAR1, LRTOMT, LTO1, MACROD1, MAP3K11, MED17, METTL15, MPPED2, MRPL16, MRPL23, MRPL49, MS4A7, MTA2, MTMR2, NDUFS3, NDUFS8, OR10A4, OR4D6, OR51E2, OR52M1, OR52W1, OR5A2, OR6M1, OR8K1, OSBP, OVOL1, PAAF1, PAFAH1B2, PATE2, PATE4, PAX6, PC, PDE2A, PELI3, PGAP2, PGM2L1, PGR, PHF21A, PICALM, PIWIL4, PLAAT3, PLAAT5, POLA2, PPME1, PRCP, PRPF19, PRR5L, PRSS23, PSMA1, PTPMT1, PTS, PYGM, QSER1, RAB30, RAB6A, RASGRP2, REXO2, RHOG, RIC3, RNF121, RNF141, RPS13, RRM1, SCN2B, SCN3B, SDHD, SERPINH1, SESN3, SIAE, SIRAL1, SLC1A2, SLC22A6, SLC22A8, SLC25A45, SLC35F2, SLC37A4, SLC6A3, SLCO2B1, SPCS2, SPON1, SRSF8, SSRP1, ST3GAL4, STIM1, STT3A, STX5, TAF1D, TBCEL, TCP11L1, TERT, THY1, TIMM8B, TMEM123, TMEM126A, TMX2, TOLLIP, TRAF6, TRIM21, TRIM22, TRIM29, TRIM3, TRIM34, TRIM44, TRIM5, TRIM6, TRIM68, TSG101, TSPAN18, TTC9C, UBASH3B, USP2, VPS26B, YIF1A, YPEL4, ZBTB16

Column: mmc3.xlsx-R14-Indian; mmc3.xlsx-R14-Chinese
Genes (193): AAMDC, AASDHPPT, ACAT1, ACCS, ACER3, ALKBH3, ANKRD49, ANO3, AQP11, ARCN1, ART5, ASRGL1, ATP5MG, BACE1, BARX2, BMAL1, BSCL2, BTBD10, C2CD2L, CAPN1, CARS1, CASP12, CASP4, CBL, CCDC86, CCDC90B, CCND1, CD59, CDC42EP2, CFL1, CHID1, CHORDC1, CHRM1, CHRM4, CLP1, CLPB, CREBZF, CSTF3, CTNND1, CTSC, CTTN, CWC15, DCUN1D5, DDI1, DKK3, DLAT, DNAJC24, EED, EHD1, EI24, EIF1AD, ELF5, ELMOD1, F2, FADS2, FAM168A, FAM76B, FBXO3, FCHSD2, FEN1, FEZ1, FRMD8, FZD4, GANAB, GAS2, GPR83, HARBI1, HINFP, HMBS, IL18, ILK, INPPL1, JAML, KBTBD4, KCNC1, KCNJ11, KDM2A, KMT5B, LAMTOR1, LGR4, LIN7C, LMO2, LRTOMT, LTO1, MACROD1, MAP3K11, MED17, METTL15, MPPED2, MRPL16, MRPL23, MRPL49, MS4A7, MTA2, MTMR2, NDUFS3, NDUFS8, OR10A4, OR4D6, OR51E2, OR52M1, OR52W1, OR5A2, OR6M1, OR8K1, OSBP, OVOL1, PAAF1, PAFAH1B2, PATE2, PATE4, PAX6, PC, PDE2A, PELI3, PGAP2, PGM2L1, PGR, PHF21A, PICALM, PIWIL4, PLAAT3, PLAAT5, POLA2, PPME1, PRCP, PRPF19, PRR5L, PRSS23, PSMA1, PTPMT1, PTS, PYGM, QSER1, RAB30, RAB6A, RASGRP2, REXO2, RHOG, RIC3, RNF121, RNF141, RPS13, RRM1, SCN2B, SCN3B, SDHD, SERPINH1, SESN3, SIAE, SIRAL1, SLC1A2, SLC22A6, SLC22A8, SLC25A45, SLC35F2, SLC37A4, SLCO2B1, SPCS2, SPON1, SSRP1, ST3GAL4, STIM1, STT3A, STX5, TAF1D, TBCEL, TCP11L1, THY1, TIMM8B, TMEM123, TMEM126A, TMX2, TOLLIP, TRAF6, TRIM21, TRIM22, TRIM29, TRIM3, TRIM34, TRIM44, TRIM5, TRIM6, TRIM68, TSG101, TSPAN18, TTC9C, UBASH3B, USP2, VPS26B, YIF1A, YPEL4, ZBTB16

Column: mmc3.xlsx-R15-Indian_Gene
Genes (141): ABITRAM, ACO1, AIF1L, AK3, ALG2, ANGPTL2, ANP32B, APTX, AQP3, ARHGEF39, ATOSB, ATP6V1G1, AUH, B4GALT1, BICD2, BRD3, CAAP1, CCL19, CD274, CDC26, CDC37L1, CDK20, CDK9, CENPP, CKS2, CNTFR, DAPK1, DBH, DCTN3, DIRAS2, DNAJC25, EEIG1, ELAVL2, EXOSC3, FAM219A, FAM78A, FBP1, FBP2, FKTN, FRRS1L, FUBP3, FXN, GALNT12, GKAP1, GLE1, GLIPR2, GNA14, GNAQ, GTF3C4, HACD4, HNRNPK, HSD17B3, HSDL2, JAK2, KIAA1958, KLF9, KLHL9, LCN1, LHX2, LPAR1, LRRC8A, MAMDC2, MED22, MED27, MOB3B, MTAP, NAA35, NACC2, NAIF1, NFIL3, NIBAN2, NMRK1, NPR2, NTMT1, NTNG2, NTRK2, NUDT2, PALM2AKAP2, PDCD1LG2, PLAA, PLGRKT, PLPPR1, PMPCA, PRPF4, PSMB7, PTAR1, RAB14, RAD23B, RANBP6, RBM18, RC3H2, RCL1, RIGI, RMI1, RNF20, RORB, RUSC2, SEC61B, SH3GLB2, SHC3, SLC1A1, SLC25A51, SLC31A1, SLC71A2, SMU1, SNAPC3, SPTAN1, STOM, STOML2, STRBP, STX17, STXBP1, SURF4, SYK, TAL2, TBC1D13, TDRD7, TLE1, TLR4, TMEM215, TMEM252, TMEM38B, TMOD1, TNFSF15, TNFSF8, TOR2A, TRAF1, TRIM32, TRMT10B, TXN, UBAP1, UGCG, URM1, VAV2, VLDLR, ZBTB26, ZBTB5, ZBTB6, ZCCHC7, ZER1, ZNF189

Column: mmc3.xlsx-R15-Chinese_Gene; mmc3.xlsx-R15-Indian; mmc3.xlsx-R15-Chinese
Genes (138): ABITRAM, ACO1, AIF1L, AK3, ALG2, ANGPTL2, ANP32B, APTX, AQP3, ARHGEF39, ATOSB, ATP6V1G1, AUH, B4GALT1, BICD2, BRD3, CAAP1, CCL19, CD274, CDC26, CDC37L1, CDK20, CDK9, CENPP, CKS2, CNTFR, DAPK1, DBH, DCTN3, DIRAS2, DNAJC25, EEIG1, ELAVL2, EXOSC3, FAM78A, FBP1, FBP2, FKTN, FRRS1L, FUBP3, FXN, GALNT12, GKAP1, GLE1, GLIPR2, GNA14, GNAQ, GTF3C4, HACD4, HNRNPK, HSD17B3, HSDL2, JAK2, KIAA1958, KLF9, KLHL9, LCN1, LHX2, LPAR1, LRRC8A, MAMDC2, MED22, MED27, MOB3B, MTAP, NAA35, NACC2, NAIF1, NFIL3, NMRK1, NPR2, NTMT1, NTNG2, NTRK2, NUDT2, PALM2AKAP2, PDCD1LG2, PLAA, PLPPR1, PMPCA, PRPF4, PSMB7, PTAR1, RAB14, RAD23B, RANBP6, RBM18, RC3H2, RCL1, RIGI, RMI1, RNF20, RORB, RUSC2, SEC61B, SH3GLB2, SHC3, SLC1A1, SLC25A51, SLC31A1, SLC71A2, SMU1, SNAPC3, SPTAN1, STOM, STOML2, STRBP, STX17, STXBP1, SURF4, SYK, TAL2, TBC1D13, TDRD7, TLE1, TLR4, TMEM215, TMEM252, TMEM38B, TMOD1, TNFSF15, TNFSF8, TOR2A, TRAF1, TRIM32, TRMT10B, TXN, UBAP1, UGCG, URM1, VAV2, VLDLR, ZBTB26, ZBTB5, ZBTB6, ZCCHC7, ZER1, ZNF189

Column: mmc3.xlsx-R16-Indian_Gene
Genes (173): AATF, ACACA, ACOX1, ADPRM, AIPL1, AKAP1, ALKBH5, APPBP2, ARMC7, ASIC2, ASPA, ATP5PD, ATPAF2, B9D1, BLTP2, BRCA1, CA10, CCDC42, CCDC47, CCL18, CCL5, CCR7, CDC42EP4, CDK12, CDK5R1, CDK5RAP3, CDR2L, CNTNAP1, CNTROB, COG1, COX10, CRHR1, CRLF3, CRYBA1, CYB5D2, CYGB, CYTH1, DCAKD, DDX42, DDX5, DHRS11, DHRS7B, DLG4, DNAJC7, DRG2, DVL2, EZH1, FAM222B, FKBP10, FLCN, FN3KRP, FTSJ3, FXR2, GABARAP, GID4, GLOD4, GOSR1, GOSR2, HDAC5, HEXIM2, HLF, HNF1B, HOXB1, HS3ST3A1, ICAM2, IGF2BP1, IGFBP4, KCNJ2, KIF1C, KRT222, LASP1, LIG3, LSM12, LUC7L3, MAP2K3, MAP2K6, MAP3K14, MAP3K3, MED11, MED31, MED9, METTL2A, MGAT5B, MMD, MMP28, MRPL10, MRPS23, MRPS7, MYH1, MYH2, NAT9, NFE2L1, NKIRAS2, NLE1, NME1, NPTX1, NUFIP2, OGFOD3, OMG, ORMDL3, PAFAH1B1, PELP1, PGAP3, PGS1, PHB1, PHF12, PITPNA, PLSCR3, PMP22, PNPO, POLDIP2, PPM1D, PPP1R1B, PRKCA, PRPSAP1, PSMB3, PSMC5, PSMD12, RAB37, RAB5C, RBFOX3, RDM1, RETREG3, RHBDL3, RND2, RPAIN, RPL19, RPL27, SAP30BP, SARM1, SAT2, SCPEP1, SEC14L1, SHMT1, SKA2, SLC13A5, SLC43A2, SLC6A4, SMARCE1, SMG8, SNX11, SP2, SPOP, SRSF1, STX8, SYNRG, TBC1D16, TCAP, TMEM100, TMEM106A, TMEM11, TMEM220, TMEM94, TMEM97, TNFAIP1, TNRC6C, TOM1L1, TOM1L2, TRIM37, TSPAN10, TVP23B, UTP6, VCF1, VMP1, WBP2, WSB1, WSCD1, XAF1, ZNF207, ZNF287, ZNF652, ZNHIT3, ZSWIM7

Column: mmc3.xlsx-R16-Chinese_Gene
Genes (173): AATF, ACACA, ACOX1, ADPRM, AIPL1, ALKBH5, APPBP2, ARMC7, ASIC2, ASPA, ATP5PD, ATPAF2, B9D1, BLTP2, BRCA1, CA10, CCDC42, CCDC47, CCL18, CCL5, CCR7, CDC42EP4, CDK12, CDK5R1, CDK5RAP3, CDR2L, CNTNAP1, CNTROB, COG1, COX10, CRHR1, CRYBA1, CYB5D2, CYTH1, DCAKD, DDX42, DDX5, DEK, DHRS11, DHRS7B, DLG4, DNAJC7, DRG2, DVL2, EZH1, FAM222B, FKBP10, FLCN, FN3KRP, FTSJ3, FXR2, GABARAP, GID4, GLOD4, GOSR1, GOSR2, HDAC5, HEXIM2, HLF, HNF1B, HOXB1, HS3ST3A1, ICAM2, IGF2BP1, IGFBP4, KCNJ2, KIF1C, KRT222, LASP1, LIG3, LSM12, LUC7L3, MAP2K3, MAP2K6, MAP3K14, MAP3K3, MED11, MED31, MED9, METTL2A, MGAT5B, MMP28, MRPL10, MRPS23, MRPS7, MYH1, MYH2, NAT9, NFE2L1, NKIRAS2, NLE1, NME1, NPTN, NPTX1, NUFIP2, OGFOD3, OMG, ORMDL3, PAFAH1B1, PELP1, PGAP3, PGS1, PHB1, PHF12, PITPNA, PLSCR3, PML, PMP22, PNPO, POLDIP2, PPM1D, PPP1R1B, PRKCA, PRPSAP1, PSMB3, PSMC5, PSMD12, RAB37, RAB5C, RBFOX3, RDM1, RETREG3, RHBDL3, RND2, RPAIN, RPL19, RPL27, SAP30BP, SARM1, SAT2, SCPEP1, SEC14L1, SHMT1, SKA2, SLC13A5, SLC43A2, SLC6A4, SMARCE1, SMG8, SNX11, SP2, SPOP, SRSF1, STX8, SYNRG, TBC1D16, TCAP, TMEM100, TMEM106A, TMEM11, TMEM220, TMEM94, TMEM97, TNFAIP1, TNFSF12, TNRC6C, TOM1L1, TOM1L2, TRIM37, TSPAN10, TVP23B, UTP6, VCF1, VMP1, WBP2, WSB1, WSCD1, XAF1, ZNF207, ZNF287, ZNF652, ZNHIT3, ZSWIM7

Column: mmc3.xlsx-R16-Indian; mmc3.xlsx-R16-Chinese
Genes (169): AATF, ACACA, ACOX1, ADPRM, AIPL1, ALKBH5, APPBP2, ARMC7, ASIC2, ASPA, ATP5PD, ATPAF2, B9D1, BLTP2, BRCA1, CA10, CCDC42, CCDC47, CCL18, CCL5, CCR7, CDC42EP4, CDK12, CDK5R1, CDK5RAP3, CDR2L, CNTNAP1, CNTROB, COG1, COX10, CRHR1, CRYBA1, CYB5D2, CYTH1, DCAKD, DDX42, DDX5, DHRS11, DHRS7B, DLG4, DNAJC7, DRG2, DVL2, EZH1, FAM222B, FKBP10, FLCN, FN3KRP, FTSJ3, FXR2, GABARAP, GID4, GLOD4, GOSR1, GOSR2, HDAC5, HEXIM2, HLF, HNF1B, HOXB1, HS3ST3A1, ICAM2, IGF2BP1, IGFBP4, KCNJ2, KIF1C, KRT222, LASP1, LIG3, LSM12, LUC7L3, MAP2K3, MAP2K6, MAP3K14, MAP3K3, MED11, MED31, MED9, METTL2A, MGAT5B, MMP28, MRPL10, MRPS23, MRPS7, MYH1, MYH2, NAT9, NFE2L1, NKIRAS2, NLE1, NME1, NPTX1, NUFIP2, OGFOD3, OMG, ORMDL3, PAFAH1B1, PELP1, PGAP3, PGS1, PHB1, PHF12, PITPNA, PLSCR3, PMP22, PNPO, POLDIP2, PPM1D, PPP1R1B, PRKCA, PRPSAP1, PSMB3, PSMC5, PSMD12, RAB37, RAB5C, RBFOX3, RDM1, RETREG3, RHBDL3, RND2, RPAIN, RPL19, RPL27, SAP30BP, SARM1, SAT2, SCPEP1, SEC14L1, SHMT1, SKA2, SLC13A5, SLC43A2, SLC6A4, SMARCE1, SMG8, SNX11, SP2, SPOP, SRSF1, STX8, SYNRG, TBC1D16, TCAP, TMEM100, TMEM106A, TMEM11, TMEM220, TMEM94, TMEM97, TNFAIP1, TNRC6C, TOM1L1, TOM1L2, TRIM37, TSPAN10, TVP23B, UTP6, VCF1, VMP1, WBP2, WSB1, WSCD1, XAF1, ZNF207, ZNF287, ZNF652, ZNHIT3, ZSWIM7

Column: mmc3.xlsx-R17-Indian_Gene
Genes (57): ALG11, ALG5, ALOX5AP, ANKRD10, ARL11, CCDC122, CDK8, CHAMP1, COMMD6, CRYL1, CSNK1A1L, DNAJC3, ELF1, ESD, EXOSC8, FBXL3, GTF2F2, HTR2A, ITM2B, KATNAL1, KCTD12, KLF12, KLHL1, LACC1, LCP1, LHFPL6, LNX2, LPAR6, MTMR6, MTRF1, NAA16, PCDH17, PCDH9, POMP, PSPC1, RAP2A, RB1, RCBTB1, RFC3, RGCC, RXFP2, SLC15A1, SLC7A1, SLITRK5, SMAD9, STARD13, STK24, STOML3, TBC1D4, TEX26, TPT1, UBAC2, UBL3, UCHL3, URAD, WASF3, ZMYM2

Column: mmc3.xlsx-R17-Chinese_Gene; mmc3.xlsx-R17-Indian; mmc3.xlsx-R17-Chinese
Genes (56): ALG11, ALG5, ALOX5AP, ANKRD10, ARL11, CCDC122, CDK8, CHAMP1, COMMD6, CRYL1, CSNK1A1L, DNAJC3, ELF1, ESD, EXOSC8, FBXL3, GTF2F2, HTR2A, ITM2B, KATNAL1, KCTD12, KLF12, KLHL1, LACC1, LCP1, LHFPL6, LNX2, LPAR6, MTMR6, MTRF1, NAA16, PCDH17, PCDH9, POMP, PSPC1, RAP2A, RB1, RCBTB1, RFC3, RGCC, RXFP2, SLC15A1, SLC7A1, SLITRK5, SMAD9, STARD13, STK24, STOML3, TBC1D4, TEX26, UBAC2, UBL3, UCHL3, URAD, WASF3, ZMYM2

Column: mmc3.xlsx-R18-Chinese_Gene; mmc3.xlsx-R18-Indian; mmc3.xlsx-R18-Chinese
Genes (59): ACAA2, AQP4, ATP5F1A, B4GALT6, CBLN2, CD226, CDH7, CHST9, CNDP2, CYB5A, DOK6, FHOD3, GALNT1, IMPA2, IMPACT, KDSR, LDLRAD4, LMAN1, MAPK4, MAPRE2, MC5R, MIMS1, MYL12A, MYL12B, NAPG, NDC80, NDUFV2, NETO1, NOL4, PSMG2, RAB31, RBBP8, RIT2, RNF152, ROCK1, RPRD1A, SERPINB10, SERPINB11, SKA1, SLC66A2, SMAD2, SMAD4, SMCHD1, SNRPD1, SS18, ST8SIA5, SYT4, THOC1, TMX3, TPGS2, TWSG1, TXNL1, TYMS, USP14, VPS4B, YES1, ZBTB14, ZNF24, ZNF397

Column: mmc3.xlsx-R19-Indian_Gene
Genes (99): ABHD8, ACTN4, ADAMTS10, ADGRE2, AKAP8L, AKT2, AP1M1, AP2A1, APOC2, ARMC6, ATP1A3, B9D2, BABAM1, BAX, CEBPG, COQ8B, COX6B1, CRB3, CYP2B6, CYP4F12, CYP4F22, CYP4F8, DHPS, DMPK, DNM2, EEF2, EGLN2, EMC10, ETFB, FKBP8, FUT1, GARRE1, GNA11, GYS1, HACL2, HNRNPL, HSH2D, KCTD15, KDELR1, KDM4B, KLF1, KLHL26, KLK5, LDLR, LILRB1, LRP3, LSM14A, MAP1S, MEF2B, NAPA, NECTIN2, NLRP5, NLRP7, NLRP8, NOSIP, OLFM2, OPA3, PAFAH1B3, PGPEP1, PLD3, PLEKHF1, PPAN, PPP2R1A, PRPF31, R3HDM4, RAB3A, RAB3D, RBM42, RPL28, RPS5, RPS9, RUVBL2, SERTAD3, SGTA, SIGLEC5, SIGLECL1, SLC25A23, SLC25A42, SLC7A9, SNRNP70, SNRPA, SPINT2, SUPT5H, TMED1, TMEM147, TMEM205, TMEM91, TNPO2, UBE2M, WDR83, WDR83OS, ZNF175, ZNF177, ZNF304, ZNF507, ZNF787, ZNF790, ZNF805, ZSCAN5A

Column: mmc3.xlsx-R19-Chinese_Gene
Genes (96): ABHD8, ACTN4, ADAMTS10, ADGRE2, AKAP8L, AKT2, AP1M1, AP2A1, ARMC6, ATP1A3, B9D2, BABAM1, BAX, CEBPG, COQ8B, COX6B1, CRB3, CYP2B6, CYP4F12, CYP4F22, CYP4F8, DHPS, DMPK, DNM2, EEF2, EGLN2, EMC10, ETFB, FKBP8, FUT1, GARRE1, GNA11, GYS1, HACL2, HNRNPL, HSH2D, KCTD15, KDELR1, KDM4B, KLF1, KLK5, LDLR, LILRA2, LIN7B, LRP3, MAP1S, MEF2B, NAPA, NECTIN2, NLRP11, NLRP5, NLRP7, NLRP8, NOSIP, OPA3, PGPEP1, PLD3, PPAN, PPP2R1A, PRPF31, R3HDM4, RAB3A, RAB3D, RBM42, RPL28, RPS5, RPS9, RUVBL2, SERTAD3, SGTA, SIGLEC5, SIGLECL1, SLC25A23, SLC25A42, SLC7A9, SNRNP70, SNRPA, SPINT2, SUPT5H, TMEM147, TMEM205, TMEM47, TMEM91, TNPO2, UBE2M, UPK1A, WDR83, WDR83OS, ZNF175, ZNF177, ZNF304, ZNF507, ZNF787, ZNF790, ZNF805, ZSCAN5A

Column: mmc3.xlsx-R19-Indian; mmc3.xlsx-R19-Chinese
Genes (91): ABHD8, ACTN4, ADAMTS10, ADGRE2, AKAP8L, AKT2, AP1M1, AP2A1, ARMC6, ATP1A3, B9D2, BABAM1, BAX, CEBPG, COQ8B, COX6B1, CRB3, CYP2B6, CYP4F12, CYP4F22, CYP4F8, DHPS, DMPK, DNM2, EEF2, EGLN2, EMC10, ETFB, FKBP8, FUT1, GARRE1, GNA11, GYS1, HACL2, HNRNPL, HSH2D, KCTD15, KDELR1, KDM4B, KLF1, KLK5, LDLR, LRP3, MAP1S, MEF2B, NAPA, NECTIN2, NLRP5, NLRP7, NLRP8, NOSIP, OPA3, PGPEP1, PLD3, PPAN, PPP2R1A, PRPF31, R3HDM4, RAB3A, RAB3D, RBM42, RPL28, RPS5, RPS9, RUVBL2, SERTAD3, SGTA, SIGLEC5, SIGLECL1, SLC25A23, SLC25A42, SLC7A9, SNRNP70, SNRPA, SPINT2, SUPT5H, TMEM147, TMEM205, TMEM91, TNPO2, UBE2M, WDR83, WDR83OS, ZNF175, ZNF177, ZNF304, ZNF507, ZNF787, ZNF790, ZNF805, ZSCAN5A

Column: mmc3.xlsx-R20-Indian_Gene
Genes (103): ADAT1, ARL2BP, ATXN1L, CACNG3, CARHSP1, CBFB, CCNF, CDH11, CDH13, CDH8, CDR2, CES5A, CFDP1, CHMP1A, CKLF, CLEC18A, CMTR2, COTL1, COX4I1, CPNE2, CREBBP, CTRB1, CYB5B, DEXI, DHX38, DOK4, DRC4, DYNLRB2, E2F4, EEF2KMT, EMC8, EMP2, FA2H, FAM234A, FBXO31, FLYWCH2, GDE1, GFOD2, GNAO1, HMOX2, HSBP1, HSDL1, IL34, INO80E, IQCK, IRF8, KARS1, KIAA0513, LCMT1, LITAF, MEIOB, METTL22, MPHOSPH6, NAA60, NAE1, NDE1, NETO2, NMRAL1, NOB1, NQO1, NUDT7, PAGR1, PHKB, PLA2G15, POLR2C, PPP4C, PRKCB, PSKH1, PSMD7, RANBP10, RMI2, RNF40, RPGRIP1L, RRN3, SEC14L5, SGF29, SIAH1, SLC38A7, SLC6A2, SNN, SNX20, ST3GAL2, SYNGR3, TGFB1I1, TIGD7, TMC7, TMEM204, TMEM219, TMEM231, TPPP3, UBFD1, UBN1, UQCRC2, VAC14, VPS4A, WWP2, ZC3H7A, ZFP1, ZNF200, ZNF263, ZNF668, ZNF821, ZNRF1

Column: mmc3.xlsx-R20-Chinese_Gene; mmc3.xlsx-R20-Indian; mmc3.xlsx-R20-Chinese
Genes (102): ADAT1, ARL2BP, ATXN1L, CACNG3, CARHSP1, CBFB, CCNF, CDH11, CDH13, CDH8, CDR2, CES5A, CFDP1, CHMP1A, CKLF, CLEC18A, CMTR2, COTL1, COX4I1, CPNE2, CREBBP, CTRB1, CYB5B, DEXI, DHX38, DOK4, DRC4, DYNLRB2, E2F4, EMC8, EMP2, FA2H, FAM234A, FBXO31, FLYWCH2, GDE1, GFOD2, GNAO1, HMOX2, HSBP1, HSDL1, IL34, INO80E, IQCK, IRF8, KARS1, KIAA0513, LCMT1, LITAF, MEIOB, METTL22, MPHOSPH6, NAA60, NAE1, NDE1, NETO2, NMRAL1, NOB1, NQO1, NUDT7, PAGR1, PHKB, PLA2G15, POLR2C, PPP4C, PRKCB, PSKH1, PSMD7, RANBP10, RMI2, RNF40, RPGRIP1L, RRN3, SEC14L5, SGF29, SIAH1, SLC38A7, SLC6A2, SNN, SNX20, ST3GAL2, SYNGR3, TGFB1I1, TIGD7, TMC7, TMEM204, TMEM219, TMEM231, TPPP3, UBFD1, UBN1, UQCRC2, VAC14, VPS4A, WWP2, ZC3H7A, ZFP1, ZNF200, ZNF263, ZNF668, ZNF821, ZNRF1

Column: mmc3.xlsx-RX-Indian_Gene
Genes (143): ACE2, ACSL4, AIFM1, AMELX, AP1S2, APEX2, APLN, APOO, AR, ARHGEF6, ARMCX3, ASB11, ATG4A, ATP6AP2, BRS3, CASK, CCDC160, CD40LG, CD99L2, CHRDL1, CHST7, CITED1, CLIC2, CLTRN, CMC4, DKC1, DLG3, DRP2, DYNLT3, EFNB1, EIF1AX, F9, FAM199X, FAM3A, FATE1, FGF13, FGF16, FOXP3, G6PD, GEMIN8, GLRA2, GPC4, GPM6B, GPR34, GPRASP3, GRPR, HDAC6, HUWE1, IGBP1, INTS6L, ITM2A, KLHL15, KRABD4, L1CAM, LAMP2, LHFPL1, MAGEB1, MAGEB10, MAGED2, MECP2, MORC4, MOSPD1, MPP1, MSN, MTCP1, MTM1, NDP, NDUFA1, NKAP, NKRF, NLGN4Y, NONO, NSDHL, NXT2, OCRL, OPHN1, P2RY10, PABPC5, PCDH19, PCYT1B, PDHA1, PGK1, PHKA1, PIGA, PIR, PLAC1, PLS3, PNMA3, PNPLA4, PRDX4, PRKX, PRPS1, PRRG1, RAB33A, RAB39B, RAB40AL, RAB9A, RAP2C, RBBP7, RBM3, RBM41, RBMX2, RGN, RLIM, RNF113A, RNF128, RP2, RPS4Y1, RRAGB, RTL8B, RTL8C, SASH3, SAT1, SCML2, SERPINB6, SH2D1A, SH3BGRL, SLC25A14, SLITRK2, SNX12, STK26, SUV39H1, SYP, TBC1D25, TENT5D, TFE3, THOC2, TKTL1, TLR8, TMEM164, TMEM255A, TMEM47, TSC22D3, TSPAN7, UBL4A, UPF3B, UPRT, WDR44, WDR45, ZBTB33, ZC4H2, ZDHHC15, ZMYM3

Column: mmc3.xlsx-RX-Chinese_Gene
Genes (143): ACE2, ACSL4, AIFM1, AMELX, AP1S2, APEX2, APOO, AR, ARHGEF6, ARMCX3, ASB11, ATG4A, ATP6AP2, BRS3, CASK, CCDC160, CD40LG, CD99L2, CHRDL1, CHST7, CITED1, CLIC2, CLTRN, CMC4, DKC1, DLG3, DRP2, DYNLT3, EFNB1, EIF1AX, EIF4H, F9, FAM199X, FAM3A, FATE1, FGF13, FGF16, FOXP3, G6PD, GLRA2, GPC4, GPR34, GRPR, HDAC6, HUWE1, IGBP1, INTS6L, ITM2A, KLHL15, KRABD4, L1CAM, LAMP2, LHFPL1, MAGEB1, MAGEB10, MAGED2, MECP2, MORC4, MOSPD1, MPP1, MSN, MTCP1, MTM1, NDP, NDUFA1, NKAP, NKRF, NLGN4Y, NONO, NSDHL, NXT2, OCRL, OPHN1, P2RY10, PABPC5, PCDH19, PCYT1B, PDHA1, PGK1, PHKA1, PIGA, PIR, PLAC1, PLS3, PNMA3, PNPLA4, PRDX4, PRKX, PRPS1, PRRG1, RAB33A, RAB39B, RAB40AL, RAP2C, RBBP7, RBM3, RBM41, RBMX2, RGN, RLIM, RNF113A, RNF128, RP2, RPS4Y1, RRAGB, RTL8B, RTL8C, SASH3, SAT1, SCML2, SEPHS1, SH2D1A, SH3BGRL, SLC25A14, SLC6A8, SLITRK2, SNX12, SNX14, STARD3NL, STK26, SUV39H1, SYP, TBC1D25, TENT5D, TFE3, THOC2, TKTL1, TLR8, TMEM164, TMEM255A, TMEM47, TSC22D3, TSPAN7, UBL4A, UPF3B, UPRT, WDR44, WDR45, XAGE5, ZBTB33, ZC4H2, ZDHHC15, ZMYM3

Column: mmc3.xlsx-RX-Indian; mmc3.xlsx-RX-Chinese
Genes (137): ACE2, ACSL4, AIFM1, AMELX, AP1S2, APEX2, APOO, AR, ARHGEF6, ARMCX3, ASB11, ATG4A, ATP6AP2, BRS3, CASK, CCDC160, CD40LG, CD99L2, CHRDL1, CHST7, CITED1, CLIC2, CLTRN, CMC4, DKC1, DLG3, DRP2, DYNLT3, EFNB1, EIF1AX, F9, FAM199X, FAM3A, FATE1, FGF13, FGF16, FOXP3, G6PD, GLRA2, GPC4, GPR34, GRPR, HDAC6, HUWE1, IGBP1, INTS6L, ITM2A, KLHL15, KRABD4, L1CAM, LAMP2, LHFPL1, MAGEB1, MAGEB10, MAGED2, MECP2, MORC4, MOSPD1, MPP1, MSN, MTCP1, MTM1, NDP, NDUFA1, NKAP, NKRF, NLGN4Y, NONO, NSDHL, NXT2, OCRL, OPHN1, P2RY10, PABPC5, PCDH19, PCYT1B, PDHA1, PGK1, PHKA1, PIGA, PIR, PLAC1, PLS3, PNMA3, PNPLA4, PRDX4, PRKX, PRPS1, PRRG1, RAB33A, RAB39B, RAB40AL, RAP2C, RBBP7, RBM3, RBM41, RBMX2, RGN, RLIM, RNF113A, RNF128, RP2, RPS4Y1, RRAGB, RTL8B, RTL8C, SASH3, SAT1, SCML2, SH2D1A, SH3BGRL, SLC25A14, SLITRK2, SNX12, STK26, SUV39H1, SYP, TBC1D25, TENT5D, TFE3, THOC2, TKTL1, TLR8, TMEM164, TMEM255A, TMEM47, TSC22D3, TSPAN7, UBL4A, UPF3B, UPRT, WDR44, WDR45, ZBTB33, ZC4H2, ZDHHC15, ZMYM3
